Gene lists read by software from the paper's tables and supplementary files (Rummagene). Names were converted to human gene symbols, whatever the organism studied; row order is not kept.

Genes (1245): LIN7C, CXCL16, ACP6, USP28, FNBP1L, HEXD, FBN2, AHR, CLDN23, SLC19A2, HAMP, PPP1R3C, ZNF551, IL12A, NASP, NUDT3, ZNF438, BLOC1S6, PRSS12, LRRC37B, RHOBTB3, SCARA3, NPAS2, MDM2, SATB2, LPCAT1, RRM2, PPP2R2D, PEAR1, PDCD1LG2, WNT2, PBX3, LCE5A, SALL4, IFI44L, FLACC1, CDH6, NNMT, SEC61A2, ZFP62, STC1, TP53INP1, MOV10, FAM168B, EVC, YY2, H2BC14, ANKRD1, S100A7A, ADAM19, CIMAP1B, TMEM130, PSG7, SP110, SST, PLEKHH2, DPY19L3, TM4SF1, GET1, TMEM62, IFI35, LURAP1L, PHF10, SLC18B1, BST2, HAPLN3, PSG1, PSG6, CTNNAL1, FEZ1, RRM2B, DEFB131A, ERO1A, HORMAD1, EEIG1, IGFBP3, LOXL1, NDRG2, MX2, TSHZ1, TRAK2, LXN, CPED1, IFNB1, TNFAIP2, PMAIP1, PAPPA, DYRK3, NFE2L3, SLC15A3, HLA-E, OLFML2A, GPR180, PHACTR4, HES1, ZBTB20, KRT37, WDR35, IDO1, DPT, HIRA, POGLUT2, GCNT4, ANGPTL1, ATP6V1H, IFIT3, AMPH, ALG6, GBP3, ZMAT3, SCARB2, MAP3K3, TGM1, SLC7A11, H2AC13, SLC39A8, IFI27, PHLDA1, ZC4H2, RBBP9, SERPINB4, TDRD7, GMPR, HOXD13, AKTIP, SEMA3D, UBE4B, NBPF26, TMEM217, AP1AR, BAAT, PRKD2, DHRS3, ZXDB, DOCK4, PDE1A, CCN2, CYP7B1, IRF7, STAT2, GPR153, CLDN1, LGALS9B, SLC6A9, ARID2, DENND5B, CXCL10, MTMR11, OAS3, TIMM9, OR8H2, FAN1, OR4N5, FZD4, COQ10A, RNF150, SLC9B2, DCP1A, PEG10, GPR84, LAMB1, IL3RA, INHBA, MAP3K8, MOSPD1, OR5L2, ADPRS, MMD, CASZ1, NETO1, ALDH1L2, AP1M2, PODXL, SCLT1, FRY, DAB1, KRT3, XRN1, KIF20A, CPEB4, TLN2, ASB14, TAS2R10, SPP1, ERN2, POPDC3, RSAD2, DMKN, NIBAN1, SERPINB9, WDPCP, TFB1M, SCN10A, ADHFE1, HGF, ABI3, BAG1, MED27, THEM4, CFAP300, EIF2AK2, IFI30, NT5E, IGSF5, RET, COL12A1, SRSF8, TAP2, PTN, OR52N5, LYST, MAP2, SLC26A4, SPATA12, HSPB6, OR56A5, NT5DC2, LYSET, PIERCE2, SLC4A5, ASIC3, ZNF404, HAPSTR1, PTGES, LRP8, SQLE, SPSB1, LOXL4, TCF15, KCNQ3, RAB20, NBPF19, GOLGA6L4, MSANTD3, TAB1, NPAS1, MLLT11, DAPK2, CDKN2C, OR2G2, CCL26, NBPF1, CLPSL1, H4C2, GCNT1, FOLR3, IL11, SECTM1, SERPINB10, MX1, LGR4, VCF2, FKBP1B, AHI1, FZD1, PMS2, APOL1, ARHGEF28, MAP7D3, RBCK1, NBEA, ACTBL2, PGAM1, IL24, ZFP14, GPR3, H2AZ2, PSD2, STMN2, FOXP2, LRP12, GDNF, GFRA1, ELF1, DHRSX, ANKFY1, ABLIM3, TXNIP, FOXC1, ESF1, COL1A1, RIGI, ZC2HC1A, PTH2, XAF1, GDPD1, SPHKAP, POTEC, DDIT4L, TULP4, C12orf56, HINT3, KLHL5, ADAMTS1, ZNF878, MNS1, TMC3, FYB1, RCOR3, SAMD9, ADAM28, C1orf198, SVEP1, LAP3, XBP1, PDGFD, TSPOAP1, CEP290, DENND3, FOXQ1, MAK, NLRC5, APOL6, MAP4K1, IGFBP5, CTSS, SNRPN, HERPUD1, E2F7, RFTN2, PTGS2, TEC, TMEM106A, APPL2, THEMIS2, EIF4B, MCUB, ARID4A, OSGIN2, SLC5A3, ALCAM, PIEZO2, TRIM5, RIPOR2, SLC35G4, PARP10, CASTOR2, MFSD12, CLN8, RSPO3, TSPAN33, KIAA1755, JAK2, NVL, TSPAN2, AFAP1, LMOD1, SPIRE1, ADAMTS7, OXTR, MEST, CHIC1, RIPK1, AVPI1, KLHL27, CLCN3, DTX3L, ARSG, PTCHD4, CGB1, TULP3, INSYN2B, VEGFA, PRR22, TMEM68, MFSD11, LRRC40, C9orf72, STING1, STX11, IFI16, GPC6, SPRR2B, TEKT1, RAB23, SQOR, SPATA31D4, ADRB2, ANGPTL2, CTSK, SLC46A3, KLHL38, CD274, DCBLD2, B3GALT2, COLEC12, ZNF774, PDGFRB, APCDD1, ENO2, UBE2L6, ARL9, USP18, NCF2, TAP1, ULBP1, ELOVL4, GSTA3, ZNF283, IL1A, IL15RA, LYPD3, MAPDA, NPC1, LRRTM2, STAM, ABL2, BLTP3A, PPIP5K2, RBMX, BTG2, CRYZ, KBTBD7, DEDD2, EPB41, LRIG2, NR4A3, HK2, MYO1D, LRRN3, APOLD1, GNG11, HLA-B, OSBPL8, THY1, TRAFD1, GEM, CMPK2, CDKL2, TNS3, PLA2G4A, KRTAP4-12, MOB3C, SLC1A3, LOXL3, KIF16B, PPP1R3E, FKBP14, KRTAP2-3, GCFC2, STARD5, PDE1C, P3H2, TNFSF10, BLZF1, SLFN5, ITGB3, ADCY7, FAM20A, ADAR, IFNA1, BDP1, FJX1, PLEKHA4, SPHK1, ERN1, TRIM38, GBP2, CARF, HOXA2, TIMM21, SLC38A11, DPH6, NODAL, SMOX, XKR8, H3C1, TCFL5, KLHL11, OR4F15, RASGEF1A, LAMA2, HERC5, ZBTB21, MORN4, BEX4, CXCL5, TNFAIP6, TYMP, MAP2K6, BMP2, AQP5, OR1N1, NUDT10, VCAN, GMCL1, CCL11, GBP4, PRSS35, ANXA8L1, FNDC3A, GNPDA1, ICAM1, KATNAL1, ZNF217, ASS1, RANBP2, ELOVL2, KCNT2, MASTL, ENOSF1, APOBEC3G, TIPARP, OGFR, MSMO1, PARP9, IFIT2, TRIAP1, KRABD2, ERAP2, HOMER1, SPRR2F, IL13RA2, TBL1XR1, ELMO2, USP12, TTC3, ATF3, AJAP1, NR4A2, ACO1, DOK5, PARP12, PDGFRL, GNG5, GK, CASP1, MT1M, HPSE, EPHB4, OR4K1, MYPN, DLL1, NACA2, CXCL9, CTNS, PROP1, PLPPR4, KRTAP10-2, ZNF814, TFPI, ITGA4, CD34, B3GLCT, EDN1, TNFSF13B, TMEM38B, HLA-F, POLK, NKX3-1, LGALS9C, GBA1, GBE1, EZH1, LGALS9, SLIT3, GTF2H2, PVALB, HBEGF, PTPRB, SKP2, C3AR1, CXCL11, MYD88, CEP112, CNP, HIC2, SCN4B, MCM5, SERPINB2, ARRDC4, GAS1, LY96, HDIP1, BTBD17, GOLGA8J, PRLR, SHC4, FBXO6, ARHGAP24, CYP26A1, COL8A1, NUB1, KLHL24, OLR1, LOC105378947, PML, ATOSA, BATF2, RALA, PNPT1, ABLIM1, VAMP4, C20orf141, CH25H, MLN, IMPDH2, KRTAP16-1, PSMB9, AADAT, ADAMTS6, TLR2, SLC22A23, SLCO4A1, ZNF587, ADGRL4, TNFRSF21, CYP1B1, MMP16, CEACAM1, BMP4, MFAP1, ENDOD1, DLL4, PLAU, TMEM37, MYL3, TRPA1, ATG4C, ADAMTS5, FLVCR1, CFI, MEDAG, SEMA3A, CTC1, BDKRB1, SOCS1, PI4K2B, NAPA, CHRM4, ACOT13, TIPE3, NEDD4, TRHDE, NECTIN2, PARP14, NMT2, RNF213, SPOPL, ASPHD2, GRB10, RORB, MMP1, BCL9, LONRF1, CCDC69, WHRN, ZFP90, KRT79, ITGBL1, TTLL7, SAMD12, ZFHX3, GSTA4, GNB4, MLKL, POT1, CCL2, FBXO32, CYP2J2, PLSCR1, GBP1, PLCG1, TREX1, WFDC1, CCL8, RPGRIP1L, DOCK5, MAPRE3, TMEM26, NUDCD1, MPND, NPM1, NMI, RNF122, ESPNL, MICB, ZNF34, CXCL8, RAB27B, SLC26A1, TRIB1, PTPDC1, PPM1K, IDH2, CCDC80, XRRA1, IER3, NUDT4, PLEKHG1, SPIN2B, PLCB1, USP38, CHRNA1, RHBDF2, TOX, CADPS2, STEAP1, RNF19B, DDX60L, EVI2A, ANKRA2, NUFIP1, SLC71A1, APOBEC3F, ZFYVE26, MCTP1, CHML, PDE7A, FAM171A1, OSR2, MFAP4, FAM209A, H1-5, HIP1, TMEM60, SAP30, LEFTY1, ISG20, ZNF678, IPO13, TGFB2, ZNF449, CSF2, GPD2, SPINK1, ADGRG1, PRKAG3, ATP10A, ARHGAP28, B4GALT5, IFT88, CXCL12, PAG1, SLC8A1, LRP6, YAE1, ENPP4, PSPH, GUCY1A1, POLR3G, CRLF2, PEX7, PID1, POU6F1, ENY2, TRANK1, APOL2, FBXL7, ATP6V0D2, ETV1, STAT1, SNAPC1, SLC2A12, MICU3, SLC16A6, ENPP1, SERPINF1, MPHOSPH6, PLAAT2, SLC20A1, ZNF69, BIRC3, GCH1, ODC1, NREP, CHRDL1, CD163L1, SLFN11, FAM216A, POSTN, PODN, SLC22A4, G0S2, KRT34, SIGLEC16, TRIM26, HTR7, SLC6A15, CPA4, CD38, PTPN22, TRIM2, GBP6, CFB, PRAMEF10, AGRN, PIMREG, PRKAR2A, INSR, HMCN1, RGCC, RASSF8, HSPB3, ZNF223, PAX3, EVI2B, OR56B1, FMOD, DNAAF4, PLIN2, VSIG10L, NUPR1, MMP12, ANKRD29, IL18BP, H1-0, NFIA, AKAP9, KCNJ2, DDX60, BBS7, IRF1, SNX16, LRRC8B, IFIT1, ZFYVE9, FMR1, PRKCA, CORO2B, ZC3H12A, CMTR1, AKAP11, PTPRQ, C6orf15, ZC3H12C, ARHGAP11B, CCL3, INTS2, OR10H3, SSX2IP, TLR3, LIMK1, SLC25A28, NFKBIZ, FLRT3, GDF15, RTP4, TRIM16, TMEM192, H2AC4, CARD6, CSGALNACT2, BACH1, P2RY1, KIF26B, SLAIN2, RPAIN, CPEB3, AK5, NR1D1, TRIM22, MINDY2, OAS2, ST6GALNAC2, TMX1, ATF5, SYT2, AIM2, PTGR2, HMGCS1, CD74, EREG, MAP2K4, KLHDC1, IFT56, AGTPBP1, TMC7, B3GALNT1, SLFN12L, RAB24, H2BC5, CDH8, PHGDH, SPRYD7, TK1, TMT1A, CALHM5, SEMA6D, C16orf90, PCGF5, UNC93B1, IFNA13, SLC17A5, ESM1, ZNF681, PRDX6, ROR1, DAGLB, CMTM4, PSG5, MARCHF10, LOC400499, MACO1, SEPTIN11, DSEL, SELENBP1, PTX3, GXYLT2, IL1B, ARMCX1, IRAG1, HELZ2, LYRM7, LDB2, ARB2A, BATF3, UBA7, TMEM140, GADD45A, PSG8, IFIT5, SH3D19, FBXO28, RFLNB, ZNF521, LCORL, BNIP3, RFESD, DENND10, FLNA, CEMIP, SCAI, LPXN, ZNFX1, H3C8, OVOL2, ZNF783, KRTAP9-8, RNF114, TBC1D8, SLFN12, CD24, DNER, PSAT1, PSMB8, MMP3, IFI44, ZNF770, STAC, AQP7, TRIM48, ELMOD2, GINS2, IKBKE, OASL, UBN2, CSF3, GJD3, APOBEC3D, ACER2, INVS, TBC1D22B, BAZ1A, TAF9B, RNF149, SHROOM3, ITGAX, ITGA2, PPIP5K1, ANGPT1, CABLES1, HLA-G, CDK14, FBXO48, FRAS1, TENT5A, KRTAP10-3, CCL4L1, NEIL1, GNPDA2, ZNF33A, CDA, ITPRIP, HSPA2, OR5A2, SFR1, METTL6, NFIL3, LGALS3BP, TMEM267, ACTA2, HACE1, TNFAIP3, COL11A1, PYCARD, RIPOR3, TGM2, IFIH1, CARD16, ACSL5, PLA2G4C, SMIM8, AMPD3, ANKRD45, CASP4, CD68, NLRP1, SYT14, EPHB1, CCL5, ZNF705D, CLDN20, COX6A2, PABPC1L2B, SAMHD1, CSGALNACT1, C8orf89, RUBCN, SPOCK1, NEDD9, MATN2, COXFA4L3, PDZD2, POLA1, HNRNPA0, SPDYE5, TMEM158, TCEA2, TTLL1, PELI2, KIAA0586, GSG1L, PLXNC1, KRTAP5-9, GALNT7, PREPL, IRAK2, GBP5, SVIL, CENPV, WWP1, EYA1, CDK8, KCNQ5, EHD4, TRIM21, TNFSF18, RCAN2, SYDE2, ATP6V1C2, ZNF10, C21orf91, BTN3A1, AKR1B1, TMOD2, ZXDA, DHRS7, PTGIS, KIR3DL2, IGK, PRDM9, HEATR5A, TMEM255B, OR5B21, ATP6V1C1, NCR3LG1, BBS2, EPSTI1, RBMS2, MXRA5, IFITM1, NRN1, DSP, SPANXC, ZNF763, SCPEP1, TAGLN, PSMB10, DDAH1, APOL3, CACNA1A, PDLIM1, PGM2L1, ZNF326, TRIM14, DHX58, FNBP1, CFH, BLOC1S2, F2RL2, BTN3A3, MYLIP, LMNB1, NBPF3, SAMD9L, PSMC6, TENT5C, GPCPD1, ISG15, H3C11, CD207, SLC7A14, RASGRP3, PTPN4, GRIP2, NANOS2, NBPF14, ZNF737, AKR1C2, MTMR12, KRTAP9-4, BRIP1, NRP2, OAS1, SP100, SERPING1, MAP9, EFNB2, TFPI2, ZCCHC2, NBPF20, PER3, ADRA2A, TBX3, DBP, ZC3HAV1, GANC, PUS7L, IFT172, BIRC5, NRG1, LRRC45, SEC11C, SLC31A2, BAMBI, XCR1, MTCL3, CDC20, LMLN, SCML1, SLC37A1, BZW2, PSG2, IL6, RRAD, SNX18, MKLN1, ID1, ZNF714, DTNA, SAT1, JCHAIN, TMEM171, TPBG, SAMD10, BLTP3B, FHL1, ASPN, ALDH1A1, LIN52, SLC5A4, HERC6, CDKL3, OR4D10, DUSP10, TMEM117, ANKRD36, STARD4, SHC3, ADGRD1, SGCD, AREG, OR4N2, IL36B, KCTD18, SCAMP5, HFE, VAMP5, DEMA1, LAMP3, LIAS, STRIP2, PCDH9, EML1, GSDMD, PCDH17, CCDC66, HLTF, GSTK1, PRRX1, COL3A1, MAB21L1, LGMN, COX19, GIN1, VEGFC, ZMYND8, ZNF107, RASA4B, SLC1A2, GABRE, NEGR1, PAQR5, CDCP1, MBOAT1, PGF, ADAP1, PLAAT4, RNF14, CFLAR, SESN3, DUSP4, LIF, TNFRSF10A, TSKU, SLC2A13, GTPBP1, FAM219A, PARP8, CCL20, ARPIN, ALPK2, ABCD1, DRC10, KYNU, PGLYRP3, PSMA4, TMEM268, PI3, IL33, LTB4R2, TENM2, BCAR3, EDIL3, LCE1A, WARS1, NHLH1, ABCA5, CTNNBL1, OPTN, SHFL, SPRY2, RBMS3, HLA-DRA, ETV7, SMIM14, MT1G, ZNF224, CUTC, ADAM33, APOC1, ACOD1, SLC1A4, TRIM25
Column: 41467_2019_12641_MOESM5_ESM.xlsx-microarray_data1-Gene_Symbol
Caption: Supplementary Data 1

Genes (1199): TIPARP, USP38, HOXD13, ABL2, ZC2HC1A, SLC2A13, GPR153, NVL, NREP, TFPI, ABLIM3, COX6A2, FOXP2, SVEP1, PLAAT2, LY96, PDE7A, CXCL16, SCAMP5, IFIT5, GSTA4, IGFBP5, NMT2, SCML1, ID1, STAC, MATN2, MMP1, LGALS3BP, DPH6, TK1, PSG8, KIAA0586, POTEC, SCN4B, ZNF878, TMEM158, SESN3, TMEM117, SLC71A1, IFNA13, AQP5, NODAL, ITGAX, CCDC66, HSPB6, LAMP3, MCUB, MMP16, KLHL27, CGB1, NBPF14, CMTM4, TAB1, SERPINB2, IFNB1, ALPK2, IKBKE, ADAMTS1, SEMA6D, PLIN2, CADPS2, TRIM48, MYPN, XRRA1, RASGRP3, EVI2A, TMEM217, SHC3, AJAP1, ARHGAP28, CDKL3, AVPI1, PSG7, AKAP9, SLC6A15, IL18BP, MAP3K8, CDH8, THEM4, EDIL3, H2AC4, HMCN1, ABI3, FBXO48, KRTAP16-1, CCL3, TRPA1, F2RL2, SLC2A12, SMOX, DAPK2, LPCAT1, IDO1, PLA2G4A, AP1M2, B3GALNT1, SECTM1, CDH6, COL12A1, NDRG2, RBCK1, VEGFC, BIRC3, FBN2, BLTP3B, ZNFX1, POT1, MTMR12, AGRN, PHGDH, STRIP2, SLIT3, GSDMD, ADAMTS6, OGFR, PTN, EPSTI1, KRT34, HOMER1, SPP1, IFT56, SAP30, NT5DC2, SCLT1, ATP6V1C2, DAB1, OR4K1, TMEM192, IER3, TNFRSF10A, MCTP1, LRRC8B, TAP1, SHC4, ADAM19, TRIM38, FLNA, MYD88, TNFSF13B, ETV7, TMEM255B, GMCL1, EHD4, SPOPL, CSF2, MCM5, CYP26A1, FAN1, IFITM1, TRIAP1, SPHK1, TIPE3, WFDC1, CXCL10, TMC7, PHLDA1, CASZ1, ZNF10, IDH2, ZNF587, KRTAP9-8, KCNT2, PRSS12, RORB, NFIA, KBTBD7, TRIM5, RCAN2, ACOD1, USP12, BTBD17, NBEA, PNPT1, EYA1, HLA-F, ISG15, ERN1, RFTN2, SERPINB4, AIM2, AKR1B1, PTGIS, PODXL, ZNF774, OR4F15, RIPOR2, SHFL, H4C2, PGLYRP3, LIF, PER3, FBXO28, BDKRB1, ANKRD45, PPP1R3E, SEMA3D, OXTR, PRKAR2A, MYO1D, OAS3, ZBTB20, CXCL9, STEAP1, TLR3, CLDN23, GINS2, SQLE, PARP8, USP28, KLHL24, PTGS2, PIERCE2, HACE1, NNMT, OR10H3, CDKL2, TSHZ1, SNAPC1, OR4N5, PARP9, ZNF34, B3GLCT, DHX58, LMLN, RNF19B, RRAD, HPSE, SLC18B1, GBP4, TMOD2, GPD2, PSD2, GUCY1A1, FLACC1, ELOVL2, TYMP, RIPK1, GDF15, PRLR, APOBEC3F, OSGIN2, PTGES, ATF3, SLC26A1, KRT3, DCP1A, MMP3, ZCCHC2, SLC20A1, SAT1, MFAP4, USP18, ZNF33A, DENND10, WDR35, POU6F1, MX2, LRP8, PIEZO2, ADAMTS5, INHBA, SERPINB10, ENY2, FJX1, TENM2, PRRX1, ADCY7, CMPK2, STARD4, GBP5, COL3A1, NT5E, GTPBP1, MX1, IFI35, FBXL7, UBE2L6, B4GALT5, MSMO1, BBS2, TRIB1, CLDN1, ETV1, ROR1, ZNF714, TRANK1, DCBLD2, HAPLN3, PDLIM1, ENDOD1, LCE1A, PARP10, TRIM26, BNIP3, NUB1, H3C8, FAM20A, DDIT4L, MNS1, SAMD9, ACOT13, CEP290, LOXL4, SLC9B2, NPC1, GALNT7, SLC39A8, WARS1, PSMA4, NEDD4, SNX18, KRTAP9-4, KIF26B, CMTR1, FHL1, FRY, GCNT1, GPR3, S100A7A, C6orf15, NUDT4, SAMD9L, LONRF1, TMEM171, TMEM26, PSMB10, ACO1, SLC7A11, SYT2, PTPRQ, KIF16B, ITGB3, SLC35G4, NRN1, ENO2, XBP1, TBX3, MAB21L1, CASP1, KCNJ2, MARCHF10, FLVCR1, GEM, GPR180, SLC1A4, HEATR5A, ARPIN, ELMO2, APCDD1, ELF1, PI4K2B, C1orf198, BMP4, TGM1, SLC38A11, OSBPL8, STAT2, GSTK1, TP53INP1, NHLH1, H2BC5, BACH1, SHROOM3, TSPOAP1, PIMREG, GRB10, KRTAP10-2, TMT1A, SLC25A28, SLC31A2, ALCAM, KLHDC1, OR2G2, OPTN, PARP12, SEC61A2, GJD3, ADAR, TRAK2, MT1G, BATF2, CEACAM1, GDPD1, OR5A2, NPM1, HOXA2, IRF7, ZNF551, SERPINF1, GCH1, MTMR11, BAMBI, ISG20, NECTIN2, PGM2L1, ADAP1, PLPPR4, TAGLN, GMPR, IL15RA, RIGI, CACNA1A, TEKT1, HSPB3, APOL1, GOLGA8J, MAK, FAM216A, GRIP2, IL24, H3C11, CASP4, CSF3, CD207, BCL9, SQOR, RAB20, SPINK1, SYT14, ABCD1, KCNQ3, TMEM68, FAM171A1, RASGEF1A, HIRA, ATP6V0D2, CCN2, CDC20, ENOSF1, TMEM60, LAMB1, BBS7, LAMA2, STAM, H2BC14, ICAM1, AHR, NFIL3, PMS2, CUTC, CCDC80, HMGCS1, HLA-G, SLC22A23, AMPD3, ZC3HAV1, GPCPD1, SH3D19, THY1, ACSL5, BIRC5, TDRD7, DAGLB, LEFTY1, CTSK, RAB27B, INVS, PODN, AKR1C2, KIAA1755, SLC5A3, SLFN11, PSG5, HIC2, NRG1, TFPI2, ZNF705D, PSG1, MAP2, ALDH1L2, PAPPA, ASPHD2, COQ10A, EIF2AK2, KRTAP4-12, CHRNA1, MTCL3, PPP2R2D, TENT5A, PID1, RASSF8, SLFN12, NUDT10, ARID4A, PDE1A, MPHOSPH6, ADAMTS7, AQP7, SLC8A1, WDPCP, GSG1L, BDP1, CARF, AHI1, DEFB131A, HAMP, LRP12, EREG, CD68, IPO13, BRIP1, GSTA3, ASS1, EPHB4, PSG2, C20orf141, NEIL1, SCARA3, RNF114, SLCO4A1, NR4A2, KYNU, IFI44L, SLC4A5, MXRA5, AK5, BLZF1, TAS2R10, IL1B, PLA2G4C, IL1A, TIMM9, PBX3, HBEGF, ABLIM1, WWP1, ATG4C, RSPO3, PCDH17, POLA1, RAB23, CDK8, G0S2, OR5B21, TBL1XR1, PCDH9, ZNF814, CSGALNACT2, GNG5, STING1, DRC10, HERPUD1, LRRC40, RFESD, STAT1, CTNNAL1, FOLR3, IFI16, FMOD, RNF150, PLSCR1, PI3, WHRN, CCL8, BTN3A3, APPL2, VEGFA, RPGRIP1L, NLRC5, APOC1, PPIP5K2, CPED1, PDZD2, LAP3, KLHL38, PTGR2, IRF1, TAF9B, SCARB2, TMEM140, OR8H2, GBA1, ERO1A, DUSP10, MPND, KRTAP5-9, SAMD10, ZXDA, LYST, NEDD9, CHRM4, HSPA2, UBA7, LMOD1, MAP4K1, NANOS2, UNC93B1, RRM2B, HLTF, POLK, PELI2, IL12A, TNFSF10, ITGBL1, SPRR2B, RET, ANXA8L1, CTNS, GNG11, MASTL, LGALS9C, SELENBP1, CTSS, SLC15A3, OR4D10, ADAM28, SVIL, HLA-DRA, POGLUT2, ENPP1, LGALS9B, ANGPT1, LOXL1, C3AR1, INSYN2B, CDA, DLL1, CCL11, HTR7, TIMM21, STARD5, AADAT, FAM168B, PEG10, CYP7B1, ITGA4, C12orf56, CNP, ZNF681, POPDC3, GBP2, ARSG, MBOAT1, NBPF1, VAMP5, SPATA31D4, PSPH, RRM2, KATNAL1, TTLL1, TCFL5, PAG1, CORO2B, ESF1, CARD6, STMN2, OR4N2, CFI, GET1, MKLN1, SGCD, SLC22A4, CALHM5, MACO1, FRAS1, NUPR1, DPT, FZD1, TMX1, CHIC1, FNBP1, DOCK5, VCAN, CCL2, IL11, FOXQ1, P3H2, APOL2, PSMB9, PYCARD, MSANTD3, LRRTM2, PGF, DBP, MICU3, DLL4, BAAT, LRRN3, ESM1, EDN1, TGFB2, C21orf91, RUBCN, TNS3, SLC6A9, ACTBL2, JAK2, SLC46A3, FEZ1, NFE2L3, SAMHD1, SLFN12L, ITGA2, DHRS3, APOL6, INTS2, CABLES1, ZNF737, VSIG10L, DTX3L, CXCL5, IL3RA, DHRS7, DNER, EFNB2, PPP1R3C, PABPC1L2B, ARB2A, TREX1, CXCL8, PLEKHA4, ATF5, ADGRL4, LGMN, ADRA2A, DDAH1, RSAD2, EVC, SALL4, ZNF223, PROP1, YAE1, TTC3, RGCC, TRIM21, LOXL3, NR4A3, NUDCD1, B3GALT2, CCL5, MORN4, ATP6V1C1, IMPDH2, CFLAR, CLPSL1, TEC, ADPRS, SPOCK1, PTCHD4, ELMOD2, KLHL11, ASB14, TLN2, FBXO6, SPRYD7, FBXO32, SEMA3A, SATB2, SLC26A4, POLR3G, BTN3A1, CYP1B1, HERC5, FAM209A, PDGFD, ZBTB21, TMEM106A, ATP6V1H, MYLIP, ZNF449, COL8A1, PHF10, LRP6, TRIM22, PCGF5, BEX4, HGF, IFIT3, ARHGEF28, DENND3, SFR1, MOSPD1, RHOBTB3, STC1, PEAR1, CDCP1, GPC6, BLOC1S2, MMD, GDNF, SMIM8, APOL3, TMEM268, GBE1, SST, ZNF770, ACP6, TSPAN2, RBMS2, EPHB1, HEXD, CPA4, TOX, CPEB3, IFI27, ALG6, TCF15, ANKRD29, ZFP14, PARP14, CENPV, NIBAN1, OR52N5, PDGFRL, CD38, PLXNC1, TBC1D22B, OLFML2A, MINDY2, CPEB4, OASL, DSP, LIMK1, LURAP1L, ST6GALNAC2, PRDX6, OR5L2, AGTPBP1, HERC6, MEST, BLOC1S6, PEX7, GAS1, SPIRE1, ARMCX1, ADGRG1, ZFP90, SCPEP1, NETO1, COLEC12, KRTAP2-3, LYRM7, DOCK4, POSTN, IL13RA2, H2AC13, HLA-E, SLC16A6, COXFA4L3, DEDD2, BATF3, OSR2, BAG1, MLLT11, APOBEC3G, PLAU, TRIM14, FOXC1, MMP12, SSX2IP, RPAIN, RIPOR3, CXCL12, PLCB1, CFB, ITPRIP, BCAR3, FMR1, TBC1D8, PPM1K, SKP2, KRT79, RNF149, TNFRSF21, OAS2, INSR, HINT3, PML, COL1A1, ZFYVE9, COL11A1, CTC1, NPAS2, NR1D1, ADHFE1, CLCN3, OR56A5, CLN8, PAX3, ZFHX3, NBPF20, ASIC3, ADRB2, PTPRB, HELZ2, PRSS35, ERN2, EEIG1, MAP2K4, TSPAN33, DUSP4, MAP2K6, BST2, TNFAIP6, IFNA1, ANKRA2, CRYZ, TNFSF18, ZNF521, PSMB8, XRN1, IFIT2, ABCA5, NASP, SNX16, CTNNBL1, OAS1, GCNT4, GNPDA2, SOCS1, SEC11C, DPY19L3, RANBP2, ARHGAP24, TNFAIP2, SERPING1, PSG6, LYSET, LRRC45, LDB2, ESPNL, LRRC37B, MAP7D3, ATP10A, PREPL, TAP2, LIAS, GCFC2, CCL26, TRIM16, MYL3, ZC3H12C, NCF2, ZNF283, PTX3, PTH2, CASTOR2, CD74, OLR1, SAMD12, DOK5, GPR84, BAZ1A, PMAIP1, THEMIS2, GABRE, HIP1, LPXN, IRAG1, PLEKHG1, TLR2, LCE5A, SPRR2F, CD163L1, FNBP1L, PDCD1LG2, TNFAIP3, SLC37A1, EPB41, EML1, TMEM267, MOB3C, PLAAT4, HDIP1, CH25H, MOV10, DSEL, SP100, GIN1, TENT5C, TXNIP, RNF213, P2RY1, SMIM14, RBMS3, MAP9, SLC1A2, TTLL7, SERPINB9, ANGPTL2, RCOR3, NFKBIZ, OR1N1, SPRY2, ELOVL4, HNRNPA0, LXN, TMEM62, LYPD3, TM4SF1, RHBDF2, ULBP1, ASPN, GFRA1, GBP6, ZXDB, MLKL, ANKRD36, TRHDE, DYRK3, HLA-B, ERAP2, HORMAD1, PSMC6, SLAIN2, AFAP1, SPIN2B, TGM2, NEGR1, PHACTR4, FZD4, ZNF224, PRDM9, ZNF69, SLC7A14, CDKN2C, KRABD2, PTPN22, XCR1, NMI, IFI44, CIMAP1B, YY2, IL36B, LGR4, IFT172, CSGALNACT1, PTPN4, CCL20, ZMYND8, SCAI, ZMAT3, RNF122, PTPDC1, GADD45A, PRR22, DNAAF4, IFT88, KIF20A, ZFP62, CFAP300, XAF1, LIN7C, GBP1, SLC1A3, MAPDA, H1-5, NUFIP1, SPDYE5, STX11, UBN2, DENND5B, PDE1C, ZNF678, IRAK2, SPHKAP, CYP2J2, RALA, RBBP9, ODC1, TMC3, C16orf90, HK2, NACA2, KCNQ5, PLEKHH2, GNPDA1, CXCL11, KCTD18, APOBEC3D, BZW2, ZC3H12A, ACTA2, FAM219A, MFAP1, PVALB, C8orf89, FKBP14, BTG2, AKAP11, ZFYVE26, RBMX, FNDC3A, ENPP4, ARRDC4, SRSF8, CFH, DDX60, TMEM38B, ACER2, NAPA, MT1M, UBE4B, OR56B1, VCF2, NRP2, PRKD2, AMPH, ADGRD1, TRIM25, IFI30, TRIM2, MFSD12, RNF14, PRKAG3, ZNF326, ARL9, PAQR5, MLN, IGFBP3, LMNB1, ATOSA, CLDN20, NBPF3, CHML, ANKRD1, FYB1, MAPRE3, NPAS1, TMEM130, EVI2B, EIF4B, BLTP3A, CD274, SCN10A, VAMP4, RAB24, SPATA12, TPBG, DEMA1, SYDE2, LIN52, MICB, DDX60L, PRKCA, ZNF438, CCDC69, FLRT3, PDGFRB, COX19, ZNF217, MAP3K3, CD34, CHRDL1, JCHAIN, ANKFY1, ADAM33, XKR8, ZNF107, IL33, H1-0, RTP4, MFSD11, ARID2, HES1, SP110, CEMIP, FKBP1B, SLC5A4, IFIT1, NKX3-1, GXYLT2, GK, TRAFD1, ZC4H2, H3C1, ZNF763, BMP2, SLC19A2, TMEM37, GNB4, C9orf72, CEP112, TFB1M, IFIH1, TSKU, LCORL, PSAT1, IL6, WNT2, SPSB1, AP1AR, GBP3, RFLNB, KRT37, MDM2, H2AZ2, DMKN, SLC17A5, GOLGA6L4, ALDH1A1, AKTIP, ANGPTL1, DTNA, EZH1, SLFN5, MEDAG, E2F7
Column: 41467_2019_12641_MOESM5_ESM.xlsx-microarray_data2-Gene_Symbol
Caption: Supplementary Data 1

Paper: PMC6789044
